Paper: PMC9325062
Source: Rummagene, which extracts columns of genes from supplementary tables. Genes are given as human symbols even where the study used another organism, and not in the table's order.

Column: diagnostics-12-01605.nxml--Factor
Caption: Mannheim, Germany. The custom-designed plates contained primers and probes specific for the factors analyzed (**Table 2**)  Stromal factor analyzed in cultured fibroblasts from patients with prostate cancer and BPHHormone ReceptorsARProteins Implicated in Stroma/Epithelium InteractionsCDH11CXCL12CXCL14FAPGrowth FactorsFGF7FGF10HGFFGF2PDGFBTGFβHSPA1AHSF1Proteins Implicated in InflammationIL6IL17RBNFkBSTAT3Proteins Implicated in InvasionMMP2MMP9MMP11
Genes (18): FGF7 STAT3 PDGFB MMP9 HSPA1A HSF1 IL17RB IL6 FGF2 AR FGF10 CXCL14 FAP CDH11 CXCL12 MMP11 HGF MMP2
